Gene lists read by software from the paper's tables and supplementary files (Rummagene). Names were converted to human gene symbols, whatever the organism studied; row order is not kept.

Genes (16): ATM, ATR, BLM, BRIP1, CDK12, CHEK1, CHEK2, FANCA, FANCD2, FANCI, MRE11, NBN, RAD50, RAD51, RAD51C, RPA1
Column: pone.0341124.s005.xlsx-Sheet_1-Genes

Genes (522): ABAT, ABCD1, ABHD2, ACTA2, ACTN4, ADM2, AEN, AIDA, AKAP19, ALDH6A1, ANKRD36C, ANLN, ANP32B, ANP32E, ANXA4, ANXA5, ANXA9, ARFGAP3, ARHGAP11B, ARPIN, ARRDC1, ARSB, ASPH, ASPM, ATAD2, ATAD5, ATP1B1, AURKA, B4GALT1, BAG1, BAX, BBC3, BCAS1, BCORL1, BIRC5, BIVM-ERCC5, BLTP3A, BLTP3B, BMI1, BRIP1, BTBD19, BTG2, BUB1, C1QTNF6, C1orf226, C5, CACNB4, CAPN1, CBX5, CCDC15, CCDC150, CCNA2, CCNB1, CCND1, CCNG1, CCP110, CD37, CDC25B, CDC42EP4, CDCA5, CDK1, CDK5RAP2, CDKN1A, CDT1, CDV3, CEBPG, CENPE, CENPF, CENPH, CENPK, CENPO, CENPQ, CENPU, CENPW, CEP120, CEP192, CEP55, CEP57L1, CETN3, CGGBP1, CHRAC1, CIDEB, CISD2, CIT, CKS1B, CLDN1, CNBP, CNOT10, CNTRL, COL20A1, COL21A1, COQ2, CTCF, CTIF, DBF4, DCK, DCP1B, DDI2, DEK, DEPDC1, DEPDC1B, DESI2, DISP3, DLG5, DLGAP5, DNA2, DPH1, DPP9, DSCC1, DSN1, DTYMK, DUSP16, DUT, E2F8, ECT2, EDA2R, EIF2S2, EIF2S3, EMC2, EPPK1, EPRS1, EPS8L2, ERBB2, ERH, ESPL1, ESPN, ESRP2, ETFB, EXOC7, EXOSC8, EZH2, FANCD2, FANCE, FANCI, FANCM, FAS, FBXO43, FBXO5, FCF1, FDXR, FGB, FHL2, FIRRM, FKBP5, FLVCR2, FOSL2, FOXM1, FOXQ1, FSBP, GDF15, GEMIN2, GGCT, GGH, GINS1, GLRB, GLUL, GM2A, GNAQ, GOT1, GSN, GTF2IRD1, GYG2, H1-0, H1-10, H1-2, H1-3, H1-4, H1-5, H2AC11, H2AC12, H2AC13, H2AC14, H2AC15, H2AC16, H2AC17, H2AC18, H2AC20, H2AC21, H2AC4, H2AC6, H2AC7, H2AC8, H2AZ1, H2AZ2, H2BC10, H2BC11, H2BC12, H2BC13, H2BC14, H2BC15, H2BC17, H2BC18, H2BC21, H2BC3, H2BC4, H2BC5, H2BC7, H2BC8, H2BC9, H3-3B, H3C10, H3C12, H3C13, H3C15, H3C2, H3C3, H3C4, H3C7, H4C11, H4C12, H4C14, H4C15, H4C16, H4C2, H4C3, H4C4, H4C5, H4C8, HACD2, HAPLN3, HASPIN, HAT1, HELLS, HIPK2, HMGB1, HMGB2, HMGN1, HMGN2, HMMR, HNRNPA2B1, HNRNPC, HNRNPU, HSPA12A, HSPA9, IARS1, ID1, ID2, IGF1R, IL17RB, ILF3, IMMT, INHBE, IPO5, IQCN, IQGAP3, ITGB3BP, ITPR3, JUP, KCNK10, KCTD9, KDM4B, KIF11, KIF14, KIF15, KIF23, KIF2C, KIF4A, KIFC1, KLF10, KNL1, KNSTRN, KNTC1, KRR1, KRT18, KRT8, KYNU, LARS1, LASP1, LBHD1, LIMS3, LIN9, LMCD1, LMNB1, LRP1, LRPPRC, LRRCC1, LRSAM1, MAD2L1, MAGOHB, MAP3K1, MAP3K20, MAP3K8, MAP4K4, MAPK8IP2, MASTL, MAVS, MCM2, MCM3, MCM7, MCM8, MDM2, METAP2, MGME1, MIA2, MIDEAS, MIER1, MIS18BP1, MKI67, MLH1, MND1, MNS1, MOV10, MPHOSPH9, MRNIP, MSH5, MSI2, MTBP, MTERF4, MTHFD2, MVP, MXD4, MYH6, MYH9, MYLIP, MYO19, MYO1D, NARS1, NAV2, NCAPD2, NCAPG, NCAPG2, NCAPH, NCKAP5L, NDC80, NDUFB9, NEK2, NEMP1, NEO1, NFYA, NOTCH3, NPM1, NRDC, NUCKS1, NUDT15, NUP107, NUP160, NUP50, NUP54, NUSAP1, NYNRIN, OBSL1, ORC6, OSBPL8, PABIR2, PALM2AKAP2, PARP2, PAWR, PBK, PCBP2, PCLAF, PCNA, PEG10, PER3, PGPEP1, PHLDA3, PLCXD1, PLCXD3, PLEC, PLK4, PLXNB2, PMF1, POLA1, POLE2, POLQ, PPIH, PPP3R1, PPT1, PRAG1, PRC1, PRIM1, PRPF3, PRR11, PSMC3IP, PSMD7, PSPH, PTCH1, PTGES3, PTMA, PWWP2A, PXDN, RAB11FIP4, RACGAP1, RAD21, RAD51AP1, RAD54B, RARA, RCC2, RCCD1, RCN1, RECQL, RELL1, RFC3, RFC4, RFC5, RMI1, RMI2, RNF183, RNF44, RPA2, RPA3, RPL21, RPS27L, RRM1, RRM2, RRM2B, RTTN, RUMY1, RWDD4, SAAL1, SAMD4A, SDHD, SEMA3B, SEPTIN9, SERPINB5, SESN1, SEZ6L2, SGK1, SGO1, SGO2, SHCBP1, SHFL, SKA1, SKA2, SLC12A4, SLC18A2, SLC1A4, SLC1A5, SLC20A1, SLC25A5, SLC35D2, SLC35F6, SLC7A1, SLC7A11, SLC7A6, SMAD3, SMAD6, SMC1A, SMC2, SMC3, SMC4, SMN2, SNRNP200, SNRPB, SNX5, SPARC, SPATA18, SPATA20, SPATS2L, SPC24, SPC25, SRGAP2C, SSBP4, ST3GAL4, STAB1, STAG1, STEAP3, STIL, STMN1, SUOX, SYNE2, TARS1, TCF19, TIAL1, TLCD2, TMEM150A, TMEM204, TMEM209, TMEM229B, TMEM63B, TMPO, TMPRSS6, TOP2A, TOPBP1, TP53INP1, TP53INP2, TPX2, TRAIP, TRIB3, TRIM26, TRIM5, TSPYL1, TTK, TUBGCP3, UBE2T, UBR7, UNC13D, USP1, USP37, UXT, VAMP8, VAPA, VPS18, VRK1, VWCE, WDFY2, WDR86, WEE1, WIPI1, XPC, XPO1, XPOT, XRCC2, XRCC6, YARS1, YWHAE, ZBTB2, ZBTB4, ZFP91, ZMAT3, ZNF180, ZNF367, ZNF512B, ZNF519, ZNF695, ZNF710, ZNF714, ZNF724, ZNF770, ZNHIT1, ZRANB1, ZSCAN12, ZWINT
Column: pone.0341124.s006.xlsx-diff_gene_hepg2_vs_mcf7_24h-gene_id

Genes (521): ABAT, ABCD1, ABHD2, ACTA2, ACTN4, ADM2, AEN, AIDA, AKAP19, ALDH6A1, ANKRD36C, ANLN, ANP32B, ANP32E, ANXA4, ANXA5, ANXA9, ARFGAP3, ARHGAP11B, ARPIN, ARRDC1, ARSB, ASPH, ASPM, ATAD2, ATAD5, ATP1B1, AURKA, B4GALT1, BAG1, BAX, BBC3, BCAS1, BCORL1, BIRC5, BIVM-ERCC5, BLTP3A, BLTP3B, BMI1, BRIP1, BTBD19, BTG2, BUB1, C1QTNF6, C1orf226, C5, CACNB4, CAPN1, CBX5, CCDC15, CCDC150, CCNA2, CCNB1, CCND1, CCNG1, CCP110, CD37, CDC25B, CDC42EP4, CDCA5, CDK1, CDK5RAP2, CDKN1A, CDT1, CDV3, CEBPG, CENPE, CENPF, CENPH, CENPK, CENPO, CENPQ, CENPU, CENPW, CEP120, CEP192, CEP55, CEP57L1, CETN3, CGGBP1, CHRAC1, CIDEB, CISD2, CIT, CKS1B, CLDN1, CNBP, CNOT10, CNTRL, COL20A1, COL21A1, COQ2, CTCF, CTIF, DBF4, DCK, DCP1B, DDI2, DEK, DEPDC1, DEPDC1B, DESI2, DISP3, DLG5, DLGAP5, DNA2, DPH1, DPP9, DSCC1, DSN1, DTYMK, DUSP16, DUT, E2F8, ECT2, EDA2R, EIF2S2, EIF2S3, EMC2, EPPK1, EPRS1, EPS8L2, ERBB2, ERH, ESPL1, ESPN, ESRP2, ETFB, EXOC7, EXOSC8, EZH2, FANCD2, FANCE, FANCI, FANCM, FAS, FBXO43, FBXO5, FCF1, FDXR, FGB, FHL2, FIRRM, FKBP5, FLVCR2, FOSL2, FOXM1, FOXQ1, FSBP, GDF15, GEMIN2, GGCT, GGH, GINS1, GLRB, GLUL, GM2A, GNAQ, GOT1, GSN, GTF2IRD1, GYG2, H1-0, H1-10, H1-2, H1-3, H1-4, H1-5, H2AC11, H2AC12, H2AC13, H2AC14, H2AC15, H2AC16, H2AC17, H2AC18, H2AC20, H2AC21, H2AC4, H2AC6, H2AC7, H2AC8, H2AZ1, H2AZ2, H2BC10, H2BC11, H2BC12, H2BC13, H2BC14, H2BC15, H2BC17, H2BC18, H2BC21, H2BC3, H2BC4, H2BC5, H2BC7, H2BC8, H2BC9, H3-3B, H3C10, H3C12, H3C13, H3C15, H3C2, H3C3, H3C4, H3C7, H4C11, H4C12, H4C14, H4C15, H4C2, H4C3, H4C4, H4C5, H4C8, HACD2, HAPLN3, HASPIN, HAT1, HELLS, HIPK2, HMGB1, HMGB2, HMGN1, HMGN2, HMMR, HNRNPA2B1, HNRNPC, HNRNPU, HSPA12A, HSPA9, IARS1, ID1, ID2, IGF1R, IL17RB, ILF3, IMMT, INHBE, IPO5, IQCN, IQGAP3, ITGB3BP, ITPR3, JUP, KCNK10, KCTD9, KDM4B, KIF11, KIF14, KIF15, KIF23, KIF2C, KIF4A, KIFC1, KLF10, KNL1, KNSTRN, KNTC1, KRR1, KRT18, KRT8, KYNU, LARS1, LASP1, LBHD1, LIMS3, LIN9, LMCD1, LMNB1, LRP1, LRPPRC, LRRCC1, LRSAM1, MAD2L1, MAGOHB, MAP3K1, MAP3K20, MAP3K8, MAP4K4, MAPK8IP2, MASTL, MAVS, MCM2, MCM3, MCM7, MCM8, MDM2, METAP2, MGME1, MIA2, MIDEAS, MIER1, MIS18BP1, MKI67, MLH1, MND1, MNS1, MOV10, MPHOSPH9, MRNIP, MSH5, MSI2, MTBP, MTERF4, MTHFD2, MVP, MXD4, MYH6, MYH9, MYLIP, MYO19, MYO1D, NARS1, NAV2, NCAPD2, NCAPG, NCAPG2, NCAPH, NCKAP5L, NDC80, NDUFB9, NEK2, NEMP1, NEO1, NFYA, NOTCH3, NPM1, NRDC, NUCKS1, NUDT15, NUP107, NUP160, NUP50, NUP54, NUSAP1, NYNRIN, OBSL1, ORC6, OSBPL8, PABIR2, PALM2AKAP2, PARP2, PAWR, PBK, PCBP2, PCLAF, PCNA, PEG10, PER3, PGPEP1, PHLDA3, PLCXD1, PLCXD3, PLEC, PLK4, PLXNB2, PMF1, POLA1, POLE2, POLQ, PPIH, PPP3R1, PPT1, PRAG1, PRC1, PRIM1, PRPF3, PRR11, PSMC3IP, PSMD7, PSPH, PTCH1, PTGES3, PTMA, PWWP2A, PXDN, RAB11FIP4, RACGAP1, RAD21, RAD51AP1, RAD54B, RARA, RCC2, RCCD1, RCN1, RECQL, RELL1, RFC3, RFC4, RFC5, RMI1, RMI2, RNF183, RNF44, RPA2, RPA3, RPL21, RPS27L, RRM1, RRM2, RRM2B, RTTN, RUMY1, RWDD4, SAAL1, SAMD4A, SDHD, SEMA3B, SEPTIN9, SERPINB5, SESN1, SEZ6L2, SGK1, SGO1, SGO2, SHCBP1, SHFL, SKA1, SKA2, SLC12A4, SLC18A2, SLC1A4, SLC1A5, SLC20A1, SLC25A5, SLC35D2, SLC35F6, SLC7A1, SLC7A11, SLC7A6, SMAD3, SMAD6, SMC1A, SMC2, SMC3, SMC4, SMN2, SNRNP200, SNRPB, SNX5, SPARC, SPATA18, SPATA20, SPATS2L, SPC24, SPC25, SRGAP2C, SSBP4, ST3GAL4, STAB1, STAG1, STEAP3, STIL, STMN1, SUOX, SYNE2, TARS1, TCF19, TIAL1, TLCD2, TMEM150A, TMEM204, TMEM209, TMEM229B, TMEM63B, TMPO, TMPRSS6, TOP2A, TOPBP1, TP53INP1, TP53INP2, TPX2, TRAIP, TRIB3, TRIM26, TRIM5, TSPYL1, TTK, TUBGCP3, UBE2T, UBR7, UNC13D, USP1, USP37, UXT, VAMP8, VAPA, VPS18, VRK1, VWCE, WDFY2, WDR86, WEE1, WIPI1, XPC, XPO1, XPOT, XRCC2, XRCC6, YARS1, YWHAE, ZBTB2, ZBTB4, ZFP91, ZMAT3, ZNF180, ZNF367, ZNF512B, ZNF519, ZNF695, ZNF710, ZNF714, ZNF724, ZNF770, ZNHIT1, ZRANB1, ZSCAN12, ZWINT
Column: pone.0341124.s006.xlsx-diff_gene_hepg2_vs_mcf7_24h-gene_name

Genes (72): ABAT, ABCD1, ACTA2, ACTN1, AOX1, ARFGEF3, ARRDC4, ASS1, B3GNT6, B4GALT1, C1QTNF6, CEBPG, CEMIP, COL13A1, CYP4F2, DLG5, DMGDH, DUSP4, EDA2R, EIF1, EPRS1, ERGIC1, ERN1, ETNK2, FGB, FOSL2, GLUD1, GRPEL2, GSN, H1-0, H3-3B, HNF1A, IARS1, ID2, ITPR1, KIFC2, KLF10, KLF11, LARS1, LRP1, MARCKS, MIA2, MID1IP1, NADK2, NAV2, NOL4L, OLFML3, PCBP2, PGAM1, PHGDH, PI4K2A, PLEC, PPT1, PRAG1, PSPH, PTPRN2, RCN1, RNF187, RPL10, SEMA3B, SEPTIN9, SLC1A4, SLC25A6, SMOC1, SYNE3, TP53INP2, TTC21B, TUBB4B, TXNIP, ZCCHC17, ZMAT3, ZNF740
Column: pone.0341124.s006.xlsx-diff_gene_hepg2_vs_mcf7_48h-gene_id; pone.0341124.s006.xlsx-diff_gene_hepg2_vs_mcf7_48h-gene_name

Paper: PMC12900285
